Gene lists read by software from the paper's tables and supplementary files (Rummagene). Names were converted to human gene symbols, whatever the organism studied; row order is not kept.

Genes (1850): WEE1, FMNL1, TCEA1, PRRC2A, R3HDM4, RHOF, HNRNPH3, RBM17, PCGF5, ARL14EP, STAG1, TCF12, ECD, RAPGEF6, JUN, KDELR2, CHST11, PKM, DMXL1, USP22, SMURF1, SEPTIN9, TBC1D5, AKIRIN1, HMGN1, TAF15, LPIN2, ARHGEF1, CDK14, TXNDC11, ELOB, SYF2, RNF11, ENO1, RPL27A, SLAMF1, GTF2I, RAB9A, FBXW11, ZMIZ2, HECA, RAC2, OST4, ATP5IF1, PEBP1, SLC25A6, HERC1, EIF2S3, SGPP1, RAB6A, ABRACL, NFKBID, RAB30, CEBPZ, RPLP2, PPDPF, MT-CO3, SGSM3, ECPAS, ZBTB11, N4BP2L2, UBL5, VRK2, ATXN7L3B, TRAF5, CAPN2, RABGAP1L, SVIP, TMX4, PNRC1, RBM14, RPL27, POC1B, ALDOA, SIK3, IMPA1, HSPE1, RAN, AFF1, DTNB, IFITM2, TMEM126B, RPL4, LBH, SNRPA, COMMD6, C12orf57, YWHAQ, RIPOR1, SCAF4, PIP4K2A, SLC25A32, ATP1A1, PTBP3, SRP19, PPP2R1A, CLASP1, TNIP1, C1orf56, DBI, DCAF8, IPO7, PPIG, SSBP1, PPP3CC, PREX1, MT-ND4L, MRTFA, ATP5F1B, C19orf53, CD63, POLR2L, LDHA, NCOR2, RALGPS2, GPI, FBXO34, VBP1, CDC26, CHPT1, RPL7A, SETD5, MAN2A1, PSMA4, CHCHD7, IFITM1, GRAMD1C, RPL8, COX6C, CUL3, MAP4, DDOST, DNAJB14, PRKCE, SNX2, LFNG, BNIP3L, TXNIP, ERGIC3, P2RY8, PHIP, POLR1H, KRCC1, H3-3A, CLECL1, AGPAT5, AFF4, NUP210, UTRN, ATP2C1, TPT1, STIP1, SERINC1, RPL21, SUPT6H, USP10, RASA2, SP140, AP1G1, TTC1, PNOC, TNFAIP8, ZC3H12D, MAN1A1, SSR4, TBL1X, HLA-DQA2, RFTN1, EDF1, FNDC3A, RAD23B, INPP5D, RPL23, ARFGEF1, MYCBP2, SNU13, TMEM131, COPA, PDE7A, BAIAP3, PALM2AKAP2, NOP10, NEK7, PTPN1, IDH2, QRICH1, DNPH1, IRF2BPL, PWWP2B, PPIA, ENTPD1, PARP8, TAOK3, IFT57, ZNF644, JAK1, HSPA1B, CAPNS1, CAMK1D, UBR5, BTG2, SMCHD1, SMG7, INTS10, ATP6V0C, CHCHD10, EIF3J, ARRDC3, SLC25A1, DDT, BIN2, MED15, ZNFX1, PARP14, MRPS18C, FCHSD2, ZNF821, GGA2, GSTK1, RICTOR, TXN, TUBB, TAPBP, CD22, ZNG1B, FXYD5, POLR2A, ZNF24, AGTPBP1, ARPP19, LRRFIP1, EEA1, ATP6V0E1, ATP5F1E, RNF111, LPXN, FOXO1, STAT4, MAML2, STX12, FDFT1, COMMD2, PPP1R18, GAB2, NFATC3, TAF10, PER1, MRPL52, USP37, NF1, MTR, EMP3, MTPN, NSD2, XPC, FKBP11, NAA16, TASOR2, SYTL3, CDK19, SNRNP27, RPS26, GMIP, FLOT2, EIF1B, ALOX5AP, SDHB, MBP, SLC2A3, STK10, RUFY3, AKAP13, NAA50, PCNP, SKP1, SEMA7A, MAPKAP1, UPF2, WDR74, ARL6IP1, RPS15A, STK38, FRYL, COX17, RAB5B, RELT, EPS15, HVCN1, ARHGAP9, IFNAR2, NUMA1, POU2F1, RPLP0, MBD5, CACYBP, GLRX, HIF1A, HNRNPL, AMFR, AKAP11, MCTP2, RGS2, CHD7, NDUFA12, CIITA, ATP6V1G1, ZNF165, RPS4X, ACP5, OSBPL10, APRT, PTBP2, LARGE1, BDP1, INSIG1, SCGB3A1, STAT5B, LSM12, PPFIBP2, SMG1, TTF1, CARD11, ZDHHC14, MAN2B1, CD99, CAPZA2, MCL1, PIK3R5, PTOV1, COPB2, CLIP1, CRTC3, QKI, GRK5, NDUFV1, CRIP1, CXXC5, METRNL, BLCAP, HPS5, DCAF5, ITGA4, TIPARP, R3HDM2, PRDM2, HIVEP1, KDM2B, SYTL1, COX5B, RPL13A, TOMM7, YWHAH, ERH, FOXO3, HADHA, LMBRD1, RAB1B, RPS7, CHRNA1, SLC23A2, SRP14, MVP, LSP1, TTC39C, HDAC9, DYRK1A, ADAM19, STK24, EXOC4, MAGOH, BCL3, SUCLG2, DIPK1A, GOLGB1, PTK2B, ROCK1, TRIR, NFX1, TMEM131L, CAPRIN1, MYADM, BACH2, PTPN6, YWHAZ, HNRNPA1, SREBF2, BUD31, MOB2, CNN2, PIK3IP1, PAG1, CD2AP, TAP1, MYO1D, SON, NIPBL, ALOX5, ASCC3, PPP1R15A, NFKBIA, MT-ND2, NFKBIE, FAM177A1, TRPC4AP, ZSCAN18, GPHN, HLA-E, UBE2V1, RPS9, ZC3HAV1, MORF4L2, RSRC1, FCRLA, DHX15, RACK1, ZFC3H1, DEK, FAM133B, SNX13, TACC1, SEL1L3, IVNS1ABP, MS4A1, CD81, IFI44L, HLA-DRB5, KAT6B, RPS2, ASAP1, SSU72, SEPTIN1, EIF5B, CSNK2B, H1-3, FAM3C, CLTC, SLC25A39, FOXP1, NIBAN1, TIAM2, PCBP1, POLR2H, AP1S3, LYN, SMIM26, EIF2S2, JAK3, HIGD2A, TMEM59, SRPK1, SASH3, ELK3, GBP2, TPP1, STIM2, ATF7IP, ABHD3, DNM2, MT-CYB, GPR183, COMMD10, AKNA, CMTM6, CNTRL, KMT2A, STIM1, ANAPC16, SUN2, P4HA1, ATP5MG, NUP153, TRAK1, DEDD2, MT-ND1, RASAL3, HSPA5, STK40, LIMD2, CHKB, TMBIM6, SUMO2, SUPV3L1, SNX1, RAB11B, MAP3K5, SPIDR, RABGGTB, PRDM1, GDI1, DEF6, PMAIP1, SRGAP2B, LTA4H, DUSP1, CAPG, UBE2E2, NFATC1, STK17A, ITM2B, UMAD1, MYL6, BAG3, ST8SIA4, GPX4, UVRAG, MKLN1, RTN4, RFX3, ANAPC5, CCDC88B, WASF2, GSK3B, IDI1, NCF1, LRPPRC, SESTD1, LDLRAD4, TUT4, TBXAS1, RAB4B, LTB, CDC14A, CEBPB, PHKB, SHMT2, AIMP1, BBX, DIAPH1, ARHGAP24, TAGAP, CAB39, MICAL1, GLG1, NKRF, FCER2, RHBDD1, MDN1, FKBP3, EMB, SYNGR2, DNAJB6, GPR174, RPL29, GLCCI1, PTPRCAP, COP1, SLC7A1, IPMK, KDM2A, RPS24, BCL2L11, JAZF1, NAMPT, MAP4K1, MAP4K4, KDM4C, UBC, CCL4, NSA2, NCBP2, PTGES3, RPS17, SMARCC1, ATG12, SLC37A1, SIPA1L1, SPI1, YWHAE, UBE3A, ELF2, GNAS, RBL2, NCOA3, UQCRB, PCNX1, SYK, VPS13C, KLF6, STX7, SECISBP2L, RAB3GAP2, CDC42, HSPD1, SNRPD3, MRPL36, ZFAND5, STX5, PGK1, LSM3, YAF2, NR4A1, EIF3L, CXCL8, STAT6, PPP1R16B, LY86, ZSWIM6, ANKRD17, POM121C, GSE1, PTTG1, TRAF3IP3, ANK3, COX14, SNRPE, TSPO, FAF1, GAPDH, NCOA2, TECR, IKZF3, UBR4, XPO6, MXD4, RAC1, NDUFA6, TMED8, SMIM14, CORO7, LSM8, PDK3, NDUFS6, PDE8A, BLK, DCK, RNF138, BAG1, C6orf62, TRAPPC9, GAPT, SMAD3, PAF1, MBNL2, TENT5C, CRTAP, KBTBD8, TBC1D22A, ZDHHC20, NFKBIZ, TP53BP2, ZNF581, RPL31, PPM1B, CD52, ANTXR2, PHC3, COX16, ALG13, ECE1, OXA1L, EPB41L2, IAH1, RPS11, BOD1L1, MPLKIP, CCNT2, POLR2C, IRF5, SLC71A1, BIRC3, CYB5A, PPP2CA, TAGLN2, PHTF2, MT-ND3, RPL5, ATP5MJ, CUX1, SMNDC1, LRCH1, CYSLTR1, NCF4, FCRL1, WARS1, MAP3K2, ENSA, ATP6V1F, DDX21, TESK1, FYTTD1, IER5, CD27, RPL36, GNB2, SS18L2, NEDD9, RBM38, RCN2, SAP18, SRPK2, CDK16, SNX25, ARIH1, STAT1, CYBB, VASP, MRPL41, UHRF2, ZCCHC7, ISCU, CHLSN, RPS14, MSL2, USF2, RAPGEF1, GRK3, RHOA, RIC1, SRGN, TAMALIN, TCIRG1, SSH2, BORCS5, CHMP2B, SF3A2, SFPQ, HLA-DOB, ANKRD49, RERE, RALGAPA1, FBL, SMAP2, NDUFS5, RPS5, GPBP1L1, CNST, ABLIM1, COPS9, GNAI2, USP24, HCLS1, SLC12A6, EHMT1, DENND5A, SF3B6, DOCK2, MEF2D, PXK, ZEB2, FAM53C, BBC3, BAZ2A, CDC37, CCDC59, MITD1, SHISAL2A, PSMD7, GLUD1, NCR3, MORF4L1, DENND5B, COX7C, DAAM1, FAM117B, RPS19, ZBTB1, PFN1, MON2, SAR1A, MED4, SPECC1L, HSPB1, REV3L, HUWE1, KDM6A, ABCC1, ARFGEF2, RAP1GDS1, HNRNPA3, EGLN2, POLD4, SRRM2, MEF2A, TMEM243, CYRIA, USP8, CHD1, RBIS, CTSA, YY1, ARL4A, MYO9B, SAMD4B, USP15, MARF1, ABI1, TCEAL4, EBF1, WNK1, TMEM160, ARHGAP17, PPP3CA, FAM13B, WDFY1, RPS10-NUDT3, TRAF1, SQSTM1, MEX3C, CORO1A, PTPN22, TCAF2, SARAF, CREB1, DNAJA1, SCAF8, ATP5PB, ERCC5, CD37, AFF3, KPNA1, GPR132, LY75, JMJD1C, S100A10, RPL9, TMA7, CYSTM1, ERF, PIK3CA, PPP6R1, HMGA1, KLF10, SIN3A, CDKN1B, RABGEF1, LNPEP, CEP95, RNF149, SPEN, ST6GAL1, RBMX, IGF2R, DDX27, ENY2, SLC4A7, SMARCA2, AP1G2, SLC44A2, KLHL18, ERCC1, VPS36, FBXW7, ZFAND3, NSMCE3, POMP, MICAL3, ZNG1E, STAG3, CREBRF, NR1H2, EIF1, PIM2, CHURC1, TMEM87A, TGFB1, DOCK8, ABHD14B, CASK, GTF2A2, GNG2, HNRNPH1, NUCB1, GMDS, SIPA1L3, MCU, BIRC6, CSK, SMURF2, TNFRSF10B, FNBP1, EXOSC6, HOOK2, TAP2, HDLBP, RPL37, CD74, RASGRP3, NASP, TNFRSF13C, ARHGAP31, RSRP1, ILK, UBQLN1, ARPC3, TNFAIP3, GBP4, PSMD8, NARS1, DNAJB4, ITGAE, SNAP23, TEX14, VPS13B, ATP5MK, ABCG1, ELOC, CCNY, PSMA7, POLR1F, FBXO33, SEC61G, OSBPL9, SMU1, CELF2, CYCS, SLIRP, RGS1, BAG5, WIPF1, RPS6KA3, FOXN3, SERBP1, NR3C1, PIK3AP1, ACSL1, NME2, MT2A, ANXA2, ANKRD33B, HLA-DQA1, LRCH3, E2F5, MOB3A, PRKD2, FLI1, MAPK1IP1L, ARF5, VOPP1, SMAD2, RLF, MGST3, CAMLG, UBTF, BCAS4, UBA1, SETD2, HIPK2, PTDSS1, RALGDS, RCSD1, C1GALT1, SLC9A7, GOLPH3, UQCRQ, HNRNPH2, NEK6, RASSF5, PLCG2, SGMS1, TBL1XR1, FRG1, SYVN1, ALCAM, SAT2, PRKAR1A, FCRL5, MT1X, TTN, ACAP2, CD24, HIVEP2, EIF4G2, STARD7, RPS21, DCAF6, CLTA, PPP1CB, PSMB6, NPAT, WBP11, PLIN2, BABAM2, RAB31, ARHGEF2, BLOC1S2, ASAH1, NFE2L2, SFT2D1, SMAD4, SH3BGRL, HSPA4, PSME4, EIF4B, SEC61B, CERT1, ISG20, LMO4, FYRD1, IMPDH2, GAK, RBM8A, DGKD, ING3, CRLF3, OAZ1, ARID2, TBC1D9, PBXIP1, MYH9, H1-4, AUP1, ST3GAL1, GLO1, UBE2Q2, RWDD1, RRAS2, WHAMM, APBB1IP, EIF2AK3, PIK3CD, HDIP1, CLIC4, PPP6R3, ACADVL, IK, ITSN2, THRAP3, FKBP4, PAX5, TMBIM1, UBE2L3, DNAJB1, RPS10, RPS6KA5, EIF4G3, SUCO, SEC11A, STMN1, ARID4B, USP47, KRR1, SECISBP2, MCOLN2, RPS28, EMD, UQCRH, TESK2, DAP3, MYO1E, CCDC107, FAM53B, RPS13, TNKS2, EIF3F, IDS, H4C3, TMCO1, TUBA1C, CD82, PLPP5, SIVA1, TKT, ZBTB43, ACTG1, TBC1D15, PLEC, RASA3, CDK13, ICAM3, HSPA8, TAF4B, EIF1AY, PIK3R1, AFTPH, SUMO1, CANX, OGDH, UBAP2L, NOP56, PNISR, RARA, BRD7, COX7B, ASH1L, ZYX, KMT2E, HK1, HPS1, BMP2K, MED13L, RPL36A, NOTCH2, DOCK10, USP6NL, RAB24, ARHGAP25, ANXA6, RPL17, GNA13, SDHA, AREG, OSBPL8, EIF3D, PTMA, NDEL1, PPP1R10, USP25, KTN1, TMEM50A, PEA15, NDUFA2, ATP5ME, CEP83, PCBP2, GNB1, RPS19BP1, ANKRD28, UBXN1, SND1, MAT2B, STRBP, COXFA4, LEMD3, UBE2E1, PITHD1, CYTH1, HAPSTR1, SRSF6, DELE1, OSBPL3, SHISA5, SOS1, SPCS2, KAT6A, IKZF1, HLA-DQB1, PRKCB, MRPL18, DOCK11, TAF1D, EFR3A, TEX9, SNRPG, KHDRBS1, BTG3, PUM1, MED6, HLA-DPB1, ATP2A3, SAMD12, RNF38, RASGRP1, FNBP4, NUCKS1, PPTC7, SNRK, TPP2, CUL4A, RPL30, NRF1, DENND3, EEF1G, NUMB, HLA-DRB1, HLA-DMB, SFTPC, MOB1A, POM121, ITPR2, SLMAP, ADD1, ELMO1, ATP5PF, PACS1, SULF2, EEF1A1, HSPA6, HSPA9, IL2RG, NAP1L1, FAU, GPR65, IER3IP1, CS, DCTN4, STAT3, BICD1, KCTD20, SNED1, DYNLRB1, CCS, RUNX1, CCT4, MACF1, RPL39, MRPL20, H1-2, BLNK, SPG11, DYNC1H1, VAT1, TMEM167A, TOMM20, XPR1, PSMC6, HMGCS1, ADD3, ITGB1, BANK1, PSMB8, ATP11B, RPL22, LLPH, SNRPN, C1D, SNX29, RPL41, SSPN, PLP2, EVL, EAF2, RSRC2, SEPTIN6, LARP4B, UST, PATL1, TMEM107, SETBP1, RPL11, TSC22D2, DNAJC1, MTG1, MYO1G, AP2B1, ATXN1, AMD1, EMC6, OPA1, TICAM1, PLAAT4, PLCL2, DENND4C, CFL1, NIBAN3, UQCR10, TMEM123, ZC3H12A, CWC22, SEPTIN7, IRF8, TIAL1, NPC1, VCP, HLA-DOA, MAD1L1, SEC31A, KBTBD2, EFHD2, RPL3, RHOG, AUTS2, UBE2J1, USPL1, RBM39, HES1, TYMP, LMNA, CEP120, ACTB, TRIO, ADGRE5, SNRPF, ACAP1, CREM, PICALM, PARP15, FIS1, PCIF1, KYNU, YWHAG, ADAM28, IMMP2L, MT-CO2, RAPGEF2, TMC8, RNGTT, SMC6, SRSF3, MSN, PBRM1, DRAM2, GADD45GIP1, LAPTM4A, PCMT1, ATF3, PTEN, METAP2, ARHGAP4, OTUD1, SLC25A25, CDKN1A, MARK3, LRPAP1, RPL23A, RPN2, ZFAND2A, HP1BP3, ATP8A1, BOLA2, ARID1B, TAB2, GLS, TRIM28, SNRPD1, PPP3R1, NCOR1, PEAK1, PPP2R5A, RNF10, ADAM8, THAP5, SOS2, CREBBP, CXCR4, ATAD2B, ZNF10, TLE1, EIF1AX, DDX18, ANKRD36C, PDS5A, KIF13B, PDLIM1, ERGIC2, CD79A, NLRC5, PARP1, SSBP2, ZNF460, RAB11FIP1, MGAT5, AURKAIP1, RANBP9, INPP5F, KLK1, GNA12, MAPK8, BST2, SMYD3, PIAS1, HSP90B1, A1BG, CALM3, OPN3, PDE4D, TOX, VAPA, ARHGAP30, TP53INP1, TOMM5, BACH1, POLK, RANBP1, PCM1, HMGB1, YBX1, SH2B3, RUBCNL, MAPK8IP3, ZBTB20, PRKCD, UFL1, SPPL3, FBXL17, HIP1R, NUAK2, UBE2D3, GRINA, SELENOS, C11orf58, RANBP2, TFEB, UBAC2, ZC3H15, CNPPD1, SEC62, RPS27A, FAM107B, SET, HNRNPDL, SF3A1, HMBOX1, RNF4, RABEP2, VAV3, PFDN2, BRAF, CAMK2D, TOP2B, ATP5MC2, NIN, TM9SF2, CD70, RIPOR2, ITCH, CLASP2, SETX, NPM1, CGAS, PARVG, NDUFB4, FBRS, NT5E, WAS, AKT3, RCOR1, NUP58, PHACTR1, BUD23, FUT8, AGO2, GALNT10, EIF2AK2, RALY, CIRBP, RPS27L, LCP1, MTA2, RAB3GAP1, AHCY, SLC49A4, RBX1, ATP2B1, KLF12, IRAG2, CFDP1, HOOK3, GBF1, CSDE1, HSP90AB1, CDKAL1, RPL34, LRRC75A, HNRNPU, SYAP1, PRRC2B, GIT2, SIPA1, BEST1, MRPL33, NOL7, CLEC2B, TRIM26, LY9, GRK2, FAAP20, NDUFA1, SCLT1, CROCC, SELL, SNX10, BTG1, MBNL1, USP3, HLA-DMA, RILPL2, LITAF, RPL36AL, ATP1B3, ZEB1, CAPZA1, BRI3, EIF5, TMSB4X, CCSER1, MAN1A2, TRIP12, IMP3, SELENOK, XRN1, USP32, NSMAF, CCM2, PRKACB, ILF3, TNKS, SPOPL, EWSR1, SESN1, VPS37B, PSMA2, GABARAPL2, RNF213, PLEKHG1, MT-ATP8, FARP2, IPO5, CCL5, MCUB, ARID5A, KDM3A, CDK17, TET2, BTK, COX7A2, FLNA, SPCS1, IFFO2, ANKRD37, NLRP1, VIM, GPCPD1, SC5D, LAT2, KIF2A, COG5, MAP7D1, RPL28, CRIP2, BCL11A, SRSF9, MYL12A, SNRPB2, RABEP1, KIAA0232, CD83, NUDT4, TTC7A, LONRF1, PSEN1, GRB2, DNAJC10, ERC1, CENPM, CCR7, SLC39A3, ARPC1B, RHOH, ACTN4, GCH1, IQGAP1, CYTIP, CD19, TGIF1, NDRG1, CALM2, TRIM27, UBE2B, CYFIP2, TRIM33, PET100, BTBD9, SIT1, AP3B1, TMEM248, TMED2, STT3B, WDFY4, ZFR, PRPF8, TMEM238, TMEM38B, HERC4, TGIF2, MAP4K5, HLA-DRA, MANF, LDB1, SEC11C, FAM117A, INSIG2, HECTD1, NGLY1, IQSEC1, CCDC91, GNG7, ID3, PLEKHG2, AFDN, TPST1, ATOSA, HNRNPUL2, SOCS1, ARHGAP26, HTT, AZIN1, PUM2, PSMB1, NAP1L4, APP, SRGAP2, SP110, SH3BGRL3, MTSS1, UBAP1, MZT1, AHR, NOP58, BRD2, DDHD1, SIDT1, TPM3, CYB561A3, SLC3A2, COA1, RPL10, LSM7, PA2G4, SEC24B, UBE2H, POLR2F, BCL2, DNAJC8, ATF4, SH3GLB1, NUP88, MALT1, MANBA, HSH2D, USP9X, EIF5A, TRAF3, PSMD9, MDM4, RPL35A, TXNDC5, AHNAK, EML4, RTRAF, LSM5, COQ7, DGKA, U2AF1, NUP98, COL19A1, SUB1, KMT2C, RPN1, CR1, BCL2A1, HLA-DPA1, ADK, WDFY2, SUN1, SH3KBP1, CSKMT, LMBR1, SAT1, C9orf78, RPL7, CLIC1, GADD45B, STXBP2, NSF, COA4, PIKFYVE, RBFOX2, ARHGAP15, SMDT1, POLR1D, LYST, LAMTOR5, ITPR1, SNRNP200, ATF5, FBXO11, HLA-A, CD79B, HSP90AA1, WDR1, ARPC4, OTUD4, CNOT8, HBP1, RPL38, INPP5A, TOR1AIP1, RSL24D1, HIPK3, TGFBR2, BLOC1S6, SGK1, CHMP4A, ZFP36L1, SNRPB, ELOVL5, SNRPD2, RPS29, FGD2, CHD9, ZHX2, RPS20, CNPY3, SPTLC2, PNN, FOXK1, ENTPD4, PHYKPL, DNAJA4, ANXA11, PFKL, MT-ND6, BLTP1, WASHC4, CISD2, ZCCHC10, ZFP36, ANKHD1, CCDC88C, TTC17, OGA, FCMR, ATP5F1D, ATP6V1A, KDM3B, KRT10, DYM, YY1AP1, ZNF267, PLEK, ZNF800, BASP1, PARVB, ATP9B, H2AZ1, CDK5RAP3, CCNH, HCFC1R1, HSPH1, NUDT3, FOXK2, RPS18, CEP85L, RNF7, PCED1B, DENND4A, KDM7A, RAD51B, MAPK1, OXSR1, ODC1, CHMP1B, CBLB, LPP, ITPR3, PML, CCAR1, PLSCR1, MED30, UBR1, MIOS, CAPZB, ATP5MC3, SELENOM, JUND, DDAH2, TMBIM4, CUL1, SERPINB9, JTB, KCNN4, TARS1, GRK6, COBLL1, MRPL57, RBMS1, EIF3A, DIP2B, PELI1, TBCA, PACSIN2, RPS27, TPD52, MAP3K8, AK6, SYNE2, PTK2, XBP1, FYN, POLR2K, DDX24, EMC7, RPL37A, HSPA1A, ESYT2, RB1, RPL13, ANKRD44, HLA-B, ZNF331, TTC19, MAP3K14, TNPO3, TP53BP1, ACIN1, ETV6, MRPL47, MAP3K1, NCKAP1L, MTERF4, H2AC6, CHMP7, AGO3, LRBA, HDAC7, UCP2, IL2RA, UBR2, RPL6, ARB2A, TUBA1A, SNX9, ASXL1, MT-ATP6, MAPRE2, BTAF1, RABGAP1, SCRN1, RNMT, PABPC1, RAB11A, NFKB1, CKLF, BZW2, PPP1R12A, CD44, SRRM1, CPSF6, PRPF39, PDE4B, PTPRC, RRM2B, MIDEAS, JARID2, CYB5R3, CHORDC1, ARHGEF7, PRKX, NDUFB1, NDUFA5, FTL, ARID5B, AMPD3, MT-ND4, PHF21A, PFDN4, NFAT5, CSRNP1, ITGB7, CFLAR, PSAP, NFATC2, MAP4K2, GNB5, FAM135A, HERPUD1, ZFP36L2, MX2, DNAJC4, RC3H1
Column: 42003_2026_10299_MOESM3_ESM.xlsx-table_S8_IPF_vs_Con_mature_B-table_S8_Differentially_expressed_genes_in_IPF_vs_Control_mature_B_cells

Paper: PMC13443868 (part 3 of 3)
